Source: Rummagene, which extracts columns of genes from supplementary tables. Genes are given as human symbols even where the study used another organism, and not in the table's order.

Genes (13): ANPEP CD19 CD24 CD33 CD34 CD38 CD44 CD96 DPP4 IL3RA NGFR PROM1 THY1
Column: v1.xml-Table_1-CSC_surface_marker

Paper: PMC8062588
